Paper: PMC9764587 (part 3 of 3)
Gene lists read by software from the paper's tables and supplementary files (Rummagene). Names were converted to human gene symbols, whatever the organism studied; row order is not kept.

Column: 12931_2022_2293_MOESM10_ESM.xlsx-copd_specific-ADA
Caption: aged club cells (Fig. 5D, Additional file 2: Fig. S5M, S5N, and Additional file **10**)  Additional file 10: Dataset 8. Lists of markers in 2 sub-clusters of club cells, namely autoimmune-prone sub-cluster of club cells and mix sub-cluster of club cells, related to Fig. 5D and Fig. S5M. The resulting sub-cluster markers were identified by the seurat FindAllMarkers, including the p-value, the average log2(fold change) of the gene in the sub-cluster compared to all other sub-clusters, the percent of cells expressing the gene in the sub-cluster (pct.1), the percent of cells expressing the gene in all other sub-clusters (pct.2), and the adjusted p-value
Genes (164): ABCA1 ACSL1 ADAM15 APLP2 AQP9 ARF1 ARL8B ASPH ATP2B1 ATP6V1C1 AZIN1 B3GNT2 B4GALT1 B4GALT5 BCL2A1 BCL7B BID CCDC71L CCL20 CCL4 CCRL2 CD163 CFLAR CHMP4B CLEC4D CLEC4E CLTA CYB561A3 DDX3Y DENND5A DNAAF1 DNAJB6 DOT1L DRAM1 DUSP6 ECE1 EEF1D EHD1 EIF1B EIF6 EML3 EPM2AIP1 EREG ERN1 ETS2 EZH2 F13A1 FAM107B FAM177B FAU FLNA G0S2 GBP2 GCH1 GJB2 GNG2 GPBP1 GPR132 GRAMD1A HIVEP1 HIVEP2 HLA-DRB5 HNRNPC ICAM1 IER3 IFNGR2 IL10RA IL1B IL1R1 IL1R2 IRAK2 ITPRIP KCTD20 KDM6B KMO LAMB3 LCOR LIMS1 LPXN MAFG MAP2K3 MAP4K4 MARCKS MBOAT7 MCRIP1 MELTF MTF1 MTRF1L NAB1 NBPF19 NCOA4 NEK7 NFKB1 NFKB2 NFKBIA NINJ1 OLR1 PDE4B PFKFB3 PIGA PIM3 PLAUR PNPLA8 PNRC1 POLR1F PPP1R15A PPP4R2 PSEN1 PTGER2 PTGS2 PTPN1 PTX3 RAB21 RAPGEF2 RBM3 REL RNF145 RPL14 RPL23 RPL29 RPL32 RPL34 RPL35 RPL38 RPL41 RPLP0 RPS23 RPS24 RPS28 RPS8 RPS9 SAV1 SDC4 SEC22B SEC24A SERPINB1 SERPINB2 SERPINB8 SERPINB9 SESTD1 SLC12A7 SLC15A3 SLC2A6 SLC7A5 SNN SOD2 SPAG9 STK26 STK40 SYNJ2 TAB2 TET2 THAP2 TLR4 TNFAIP3 TNFAIP6 TNFAIP8 UBA52 UBL3 UBR4 WTAP XBP1 ZC3H12A ZSWIM6
